Paper: PMC10591817
Source: Rummagene, which extracts columns of genes from supplementary tables. Genes are given as human symbols even where the study used another organism, and not in the table's order.

Column: v319.xml-Table_2-Gene_Name
Genes (5): CUBN, MT1F, NR4A1, S100A10, TM4SF1
